Source: Rummagene, which extracts columns of genes from supplementary tables. Genes are given as human symbols even where the study used another organism, and not in the table's order.

Genes (16): BDNF, CNTF, FGF11, FGF9, GDF15, GDNF, HGF, IGF1, IGF2, KITLG, NTF3, NTF4, OSM, PDGFC, PDGFD, VEGFA
Column: DataSheet_2.xlsx-Supplemental_Table_2-proteinID
Caption: Click here for additional data file

Paper: PMC8645696
